Paper: PMC3580747
Source: Rummagene, which extracts columns of genes from supplementary tables. Genes are given as human symbols even where the study used another organism, and not in the table's order.

Column: cc11477-S1.DOC-2-Ramilo_et_al
Caption: To quantify further the differences in gene-expression pattern of the H**1**  Additional file 1Supplementary results. This file contains three supplementary tables and two supplementary figures, as cited in the main text  Click here for file
Genes (29): RSAD2, EIF3F, APOBEC3C, EIF4B, RPL4, MLEC, EEF1G, TRIM14, ISG15, MX1, BST2, USP18, PCBP2, EIF3D, CD44, OAS1, LY6E, ZBP1, SON, HADHA, IFI44L, IFI44, PFDN5, PHACTR2, RPL31, XAF1, IFI35, IFI27, SPATS2L

Column: cc11477-S1.DOC-2-Zaas_et_al
Genes (23): OAS3, IFIT1, CCL2, MX1, IFI27, SEPTIN4, OAS1, IFI44L, TNFAIP6, IFI6, OASL, MS4A4A, SERPING1, IFI44, RSAD2, ISG15, HERC5, RTP4, LY6E, XAF1, IFIT3, SIGLEC1, LAMP3

Column: cc11477-S1.DOC-2-Parnell_et_al
Genes (29): KCTD14, CBL, UQCC2, OIP5, MCM10, ADK, RAD54L, UHRF1, PDE9A, FUT8, UBE2T, RFC5, TYMS, WEE1, TIMELESS, STMN1, GINS3, SQLE, AUNIP, PCNA, SLC2A5, IFI27, UAP1, GINS2, MCM4, BTG3, FEN1, MCM6, WFDC2
